Source: Rummagene, which extracts columns of genes from supplementary tables. Genes are given as human symbols even where the study used another organism, and not in the table's order.

Genes (19): TRAF6 OTUB2 USP7 KLHL22 TRIM21 ARIH1 FBXW7 RNF125 ITCH FBXO38 USP2 USP22 COPS5 OTUB1 NEDD4 SPOP USP8 MIB2 USP5
Column: or-54-06-09000.nxml-Table_II-Unnamed_2

Paper: PMC12511930
